Paper: PMC10916192 (part 1 of 3)
Source: Rummagene, which extracts columns of genes from supplementary tables. Genes are given as human symbols even where the study used another organism, and not in the table's order.

Column: 12967_2024_5037_MOESM5_ESM.csv--ensemble
Genes (2236): LAMC2, P4HA3, MYCT1, LIPA, AKR1C1, HPCAL4, C17orf67, CHST2, MGAM, ADAM12, TECRL, CALML4, ANO5, MALL, CMYA5, GJB3, RGS18, ADAMTS2, IGSF23, PLXNB2, ITIH3, KLRC2, INHBA, ATP9A, C8orf48, KCNK6, PCSK1, RGS20, RNASE1, RTBDN, TET1, PCED1B, CPNE2, ANG, CGNL1, ULK2, SPTAN1, DMRTA1, NUMA1, CA12, FLRT3, CCN4, SGCD, ENG, IFIH1, NUDT6, C9orf43, UCP3, CD302, GPR87, SPRN, TNFSF8, TM7SF2, CAPN5, TMOD2, CADM4, IRAK2, FOXL1, SMIM24, RPL13A, STARD8, PDE2A, MCTP2, INA, ADAMTS17, TMX3, COL5A2, TMEM132E, PIN4, NUP210, COQ10B, ZBTB3, ITGA10, PGM2L1, SARS2, PTPN13, SPACA9, MLXIP, TMT1A, MLKL, FKBP10, SMTNL2, HSD11B1, MGAT4C, LMO7, CASS4, CYP39A1, LYPD5, LSP1, PLEKHG2, ASB9, H4C9, ENPP2, PINK1, KCNAB3, NKIRAS1, FST, C9orf40, TRABD2A, DPEP3, TIMP1, ADRB2, OTULINL, C3AR1, SPP1, ADAMTSL1, GNA14, BCL7C, PDK1, TGIF2, SLC13A5, SEZ6L2, CCK, MANEA, FGF9, TXK, KDM6B, NIPSNAP1, MAP3K1, SLC5A3, EGF, ACAD10, SLITRK2, TTC7A, P2RY8, LYST, P2RX3, CRELD1, ASAH1, LRIG1, SHISA2, LY6G6C, MAPT, CDA, DKK1, SHE, SEC31B, HDAC5, PODN, RTN4, SMARCD3, PCBP3, TDO2, HECW2, IGFN1, CSMD3, CBX7, JAM2, SORBS2, B3GNT3, H6PD, MAP3K7CL, PAMR1, DUSP11, ACKR4, PPM1M, TRPV6, PTX3, BATF3, TYRP1, MECOM, NKAIN2, SLC4A3, MTRES1, PSD3, COL9A3, VSTM2L, IMPG2, LBHD2, POLD2, APBB1IP, IL12A, PFKL, GNA15, SERPINE1, OSBPL5, CDK17, ADAMTS15, SLCO2A1, IL1A, FAM13C, LIPG, TMEM177, SNAPC1, C1QTNF5, IL33R, ARNT2, CNN1, SMOC2, FLG, DDX60L, CTSF, OSBPL6, CCDC102A, BPIFA2, PPP1R3F, SPIN4, ZNF114, ZNF503, LDHC, LIMA1, PDGFRL, PSG8, PDE1C, OMG, GAP43, LRRN2, CRB2, NEFL, RSPO1, THAP10, RGS9, MFAP3L, SHC3, TMEM171, SEL1L3, RALA, RUNX3, CDH8, RAB9B, SMAD6, GPX3, ING4, AMY2B, ARHGEF5, LRRC73, DMTN, ESRP2, MICALL1, LSM1, HOXC13, TLR1, UPP1, ATP7B, SH3BP2, PKHD1L1, NRXN3, TIPARP, SHISAL1, CYP1A1, GBP3, KRABD2, ROGDI, CBX2, TEKT2, WNT2B, GCK, ADCYAP1, KRT38, GATM, MYZAP, GIPC3, BBS1, PAG1, H2AC11, NIPAL1, ANO9, XKR3, ZFP36, SGSM2, SNCAIP, VDR, VEPH1, COL5A3, IFNE, PRDM8, SCAND3, NGFR, PACSIN3, PROS1, OLFML3, VLDLR, HTR2B, ZBTB5, PCOLCE, PIF1, MAGED1, H3-7, BAIAP2L2, ARHGAP20, NRP1, TRIM55, ACOX3, ASPNAT, ALG12, RASGRP3, ANGPTL2, LIG1, CTDSP2, ACKR1, ABAT, SLC22A4, LRRC2, DHRS2, SCARA5, PLCXD3, ZHX1, POU2F2, BAHCC1, GPR39, WDR31, CHGA, COL5A1, LSAMP, MT1H, FBXO6, MSI1, DUSP5, TOX, TLCD4, KAZALD1, UNC13B, DNAH3, HOXC8, TGFB2, ZFP37, LRP2, LLGL2, SLC19A3, NFATC4, MMP3, AURKA, NOG, FEZ1, ITGB4, EDIL3, FAM117B, SYBU, CTH, TBX1, SMARCC1, TMEM243, TMEM106A, EVI2A, DUOX2, SLC15A1, RCAN1, STX3, PLCL2, TNFRSF1B, PAQR3, MST1, NECTIN3, SOX5, LPXN, NATD1, MVD, VNN2, LY6G5C, PWWP3A, TMEM86B, PIGK, IQCC, ITGAX, RGS4, USP2, ADAMTS10, SLIT3, PITX1, SBDS, UBASH3B, GLS, GRIP1, PSG1, PIK3CG, CRYZ, ABLIM3, TNFSF4, KAZN, KLHL3, B4GALT6, CLMN, EMILIN2, MBOAT7, FAM180A, PIANP, DIO2, LAMB3, LY75-CD302, ADAM33, TBC1D8, GNG7, LRRC19, FIS1, FAM43A, CLEC7A, BICC1, F12, TPRG1, C10orf88, NOTUM, SACK1H, NHS, NUDT1, YPEL3, WIPI1, KDR, CES3, SNRNP35, MOV10L1, JUNB, RUNX1T1, ITPRIP, LY6G5B, CDH12, CEP68, CCRL2, TENT5A, NCEH1, PDZK1IP1, FOS, LIMCH1, C3, TOP1MT, SMARCA4, IL33, TRPM4, ERG, RSPO3, PTP4A1, MSC, FNDC1, HR, NDRG4, GYPC, KCNN3, SMAD9, TMEM200A, ACVR2B, DPP10, ASPHD2, NLGN1, LRRC1, C1orf198, NXPE4, PDE4C, PERM1, STS, KAT5, KIF26A, SOCS3, GJA5, HIBADH, KLHL4, LGALS1, PDE3A, SLC6A15, IFI30, SH3GL3, FIGN, CYP24A1, RXRA, SALL2, FAT4, PRKCH, RCAN2, COLEC10, LIPH, ADAMTS6, ZSCAN20, CPEB2, RNF207, CPA1, SLC35G2, SPOCD1, PTGES, TSPYL4, WDPCP, RFLNB, CCDC9, CPB1, PCDH10, TRANK1, S100A3, HIF1A, DYSF, HERC4, GNAZ, SMPD2, ELFN2, EPB41L4A, AMD1, LYRM1, GSG1, RELL2, USP43, SSR3, ARHGDIB, DNAJB9, NEXN, KCNMB4, GAL3ST1, KLK11, MSH4, SORCS2, MAP1LC3A, SYN3, IVL, SLC7A7, ACVR1C, ICOSLG, SLCO2B1, TMCC2, IL15, KRTCAP3, CLEC11A, TMEM8B, BCL9, LRIT3, PLD2, F2R, KLK5, FGF2, PTPN20, LSM7, MGAT5, C1RL, SEMA3E, ALDH8A1, OLFML2B, H3C4, ARL4A, OTX1, RUMY4, JAG1, TIGD1, VMAC, NEBL, LRP5, MPP4, SYT12, TBC1D22A, CDCA7L, GLP2R, TSC22D3, CYP4B1, DBP, PTGIR, BCHE, H2BC12, EPS8L2, GALNT12, NHERF2, ARHGAP40, ATF7IP2, LOC102724428, CALCOCO1, NCF2, MMP24, GALR2, DLK2, IGFBP6, RHBDL3, ACOT11, ZNF704, APOA1, HMOX1, XYLT1, ANXA10, ZNF740, SPTB, NECAB3, EFS, EXT2, TRPC1, G0S2, FOXF1, PDK2, ITLN1, ZNF337, LURAP1L, TREX2, ECHDC3, L3HYPDH, CD82, EVPL, SCRT1, LINC02210-CRHR1, GHR, MAP4K2, AQP11, BTBD10, HPGD, DOK3, FGF14, SHF, S1PR3, PRSS35, MYL9, TUBA4A, SUSD4, SLC25A6, PDCD4, AQP6, SUCNR1, RUMY3, SRPX, DRC4, MTSS2, DOC2B, NDUFAF4, CPLX1, S100A4, RGS5, PHPT1, DCPS, MET, NRARP, CALHM1, CHURC1-FNTB, NPTX1, TENT5B, CMPK2, LGALS9, LY6K, ISG20, NT5C3A, NADK2, PCSK1N, IFT88, NOP53, CCT6B, NPR3, ECHDC2, KASH5, HLF, EMX1, SEPTIN5, RAET1G, NEK8, TRIM2, SELL, DUSP16, ADAM11, SSH3, PATE2, DLGAP1, RAC2, AK5, MBD6, HOGA1, MAP2K3, GLI1, FBXO27, LRRC17, SERPINB9, SBSPON, SVIP, TET3, AK4, GDF15, DAGLA, PLXNB1, SLC5A2, ZNF850, FXYD2, KCNAB1, CALB1, WNT5B, VEGFA, NTRK3, AKNAD1, C4B, HYPK, CLEC4M, KCNJ15, SYNE3, PPFIBP2, MAD1L1, SIRPB1, CDK6, VEGFC, CALB2, TGFA, RTL3, FAM78A, CSTA, ANKRD7, KIZ, ANKRD13B, ELFN1, RAB40B, GPSM3, MLPH, PLEK2, NMRK1, NREP, GRB7, LRRC15, COL7A1, SAA2, GPC3, ARHGEF35, TMEM92, ALDH2, TMED7, EDA2R, PKLR, SH2D5, ZNF395, WWC2, LRP8, GJD3, CDK8, RFPL4A, MARCHF4, FAIM2, GPR162, ACY1, GIGYF1, CELSR1, ZNF16, DNASE1L2, ZNF784, C19orf38, SYTL2, DHTKD1, PAPLN, B4GALNT4, SLC17A5, TNFSF15, KBTBD8, COXFA4L3, INSR, EEIG1, PLEKHA7, KRT81, CREB3L4, TSLIG3A, TNS2, LOC124904411, DNAJB4, SLC22A23, CD177, TMEM51, GREM1, SYT1, SKP2, PLTP, TGM2, SERTAD4, ATP1B1, IRAK3, ECSCR, RP1L1, HSD17B8, CASTOR2, GBP5, GAS2, SCGB2B2, FJX1, CACNA1I, LOC102723996, CTIF, CCNG2, CDH3, HTR1D, SLC1A7, ARC, SMARCC2, VWA5A, ITLN2, PPP1R3C, FAM167B, FAM209B, SRCAP, HTR7, KLF13, DEPP1, MPP7, DKK3, MCRIP1, MECR, NPY, FZD9, SPTBN5, TMEM45B, AGER, COCH, CPT2, DENND11, MYO5C, PLA2G6, H1-0, CPXM1, DSTN, SELENBP1, MRPL54, H4C8, CFAP45, IL10RA, TTLL3, ROR2, IL32, NAV2, SERPINE2, SIX3, POLR2A, KRT14, BMPER, SLC7A2, DRGX, CISD1, CDH13, HHIPL2, MTCL2, ME1, BCAS3, CAND2, TMEM256, FAXDC2, ZNF543, MMP14, UNC5B, SNX22, SH2B2, AXL, MID2, TACR2, STX1A, SLAMF9, SERINC2, AMIGO2, SOX9, ST3GAL3, ST3GAL6, LONRF3, BEND6, SOX12, PGAP3, SIGLEC9, CCR4, SMIM3, EIF1AY, RASD2, GAA, CCN3, ADGRD1, HMCN1, PRXL2A, KLK7, TNS3, QPCT, COL8A2, TRIM29, ADCY1, GATA5, CD101, RDH13, TRIL, KCNE3, PDE5A, AFF3, GSTM2, CXCL6, WDR72, PFDN6, FGFR3, HTRA1, SRPX2, NLRP3, DIRAS1, POLR1H, SPMIP5, CD83, RGS17, MERTK, ZNF185, PAN2, AMOTL2, C1S, AMPD3, LINC02798, DERL3, RAC3, HMGA1, SSTR1, KIAA1549L, SLC22A3, RIPOR2, CA9, PECR, INKA2, MAF, ARPC1B, PTPRR, TUSC3, SOX4, CCL2, UBLCP1, CXCL1, PRNP, ENGASE, KLHDC1, LIMS2, RAB36, ANTXR2, SFMBT2, FABP5, SPON1, GFPT1, CA14, VWA8, FOXO6, MFRP, MMP11, EFNB2, GAS1, DNAH14, NMNAT2, SLC22A1, KCTD16, DECR2, OPLAH, ANKRD33B, RARB, PYM1, JUP, SNTA1, ANGPTL4, IL1B, SLC2A12, SCG2, OLFM1, SLC45A4, ANKRD33, AADAC, ADAM8, COL6A3, DGKE, GARNL3, LIF, NOTCH3, COL8A1, ACSBG1, HS3ST3B1, EVI2B, PIGR, CHD3, MILR1, AWAT2, SLC19A2, TSPAN14, KCNN4, NYNRIN, TFAP4, CHST11, GSDMC, SOX30, IFT140, GFI1, LDOC1, CYTH2, EPOP, DOK7, ABLIM1, RRH, MEGF10, TNS4, FN3K, EBLN2, IQSEC1, IFNL4, PVALB, BLID, DHRS7, DNMT3A, EFNA1, DOP1B, CXCL3, PLGRKT, CEBPA, EVL, DNAH1, FOSL1, NR1D1, FGF18, PTPRZ1, DLX4, CGN, STK17A, ITPKB, MED12L, OSCAR, SSBP2, IL24, LCNL1, NKX3-1, CFB, SCN3A, EEF1E1, PDGFRB, CYP4F3, AP1AR, KCNB1, ESM1, MLLT6, CACNG4, SLC6A12, FAM47E-STBD1, NAPRT, ILDR2, DCN, MMP15, RRAS2, ERFE, PLCD1, RGS11, ALX3, CFH, ARHGAP19, SELENOP, B3GNT7, LCP1, FUNDC1, ARHGAP42, RRAGD, CYP11A1, TPH1, RAB7B, KCNK7, IGSF9, MMAB, PAX8, H2BC5, CHORDC1, RIN1, FAM241A, SOX18, C1R, CBLN2, STK33, LAMP3, ABCA9, NDUFA1, RPS10-NUDT3, SLC35D3, ITGA2, CRIP1, R3HDM4, CARNS1, ARHGDIG, CIMAP1B, TDRKH, KLHL24, MEGF6, F13B, ANO2, PTPRM, PRX, SLC38A2, AREG, TMEM121B, HEPH, BLM, TFCP2L1, TSPAN13, IL17RE, CNTF, RXRB, DLL3, SVEP1, APOD, DOCK4, AGFG2, AP1S2, TNFSF12-TNFSF13, SGPP2, ABI3, PARP1, FCRLB, LHPP, PROKR1, ALCAM, ZC3H12C, ADORA2A, AQP2, DNAAF5, ACP3, GSTM1, LHFPL2, PTPRN, IDO1, PSG6, MXD3, ARTN, SNAI2, ZNF215, DNAI4, MGAT3, ITGBL1, FAM110C, HS3ST3A1, CEP164, GRIK2, CYP27C1, MYOM2, TBC1D25, COL13A1, SLC30A2, BCAT2, COBL, GKN1, PIH1D1, PDIA2, OVCH2, NT5C, PNP, TSPYL2, FAM227B, HPCAL1, TNFAIP6, PRRX1, DCBLD2, C8orf82, AP1S3, MICAL1, TAS1R3, PRRX2, DNAJC4, UNC5D, DENND2D, TMEM267, SLPI, MINAR1, DSC2, SEC14L4, CCND1, GALNT18, FIBCD1, SEPTIN8, LIG4, KCNJ12, ITPRID2, FKBP2, PPOX, IFI44L, PLEKHG3, GOLT1B, GDPD5, NAV1, AGPAT5, EMC7, PIGZ, PXDNL, FABP3, LRMDA, BACH2, GCNT4, KIF5C, CLDN16, B3GNT5, ITPA, S100A2, PLCZ1, POU2F3, GLIPR1, UPK1A, TTC39B, ANKRD1, ZNF608, ABCG2, PARD3B, OR2AT4, KLK8, TMEM161A, PSG2, PLSCR4, LTBP4, ACACB, ASTN1, RSAD2, SIRPB2, SUSD5, PSPH, TRIM63, FRRS1L, FGFBP1, TMEM255A, TNFRSF19, EREG, ELOVL4, RANBP3L, DNAH2, ISM1, ALS2CL, HAUS5, CTSH, ANK3, BDNF, EBF4, KRCC1, PLXNC1, KRT19, ZNF696, KRT79, MT1G, PHF7, CPEB4, ATAT1, SLC9A7, ADAMTSL2, PI16, TNFAIP3, FNTB, MYL7, C11orf52, CELF5, MKX, CCNH, ARHGAP8, TPBG, CEACAM1, ADGRE1, HOXB9, STMN3, SH3KBP1, CDH4, DNAJC22, ACTG2, SPATA31H1, B4GALT5, ETFB, PTHLH, CYP2J2, CD68, MYH15, GREB1L, LPAR3, ZBED1, LRRC51, PPARGC1B, NRIP1, APLP2, GEMIN8, SYT14, HCN2, MOSPD1, PRRT2, PLPP3, ELK3, IL15RA, CORO7, RNF123, SPANXB1, ZC3H7B, PTPRB, PCDHAC2, CORO6, ARSK, BDKRB1, SHPK, GPER1, RAB26, SIK1, CXCR6, CRIP2, CHST7, TTC9, GLRX2, OAF, CNTRL, CSF3, TGFB1, GIMAP2, PSCA, ST6GALNAC3, ALDH1L1, AKAP3, TSPOAP1, NTRK1, DPYD, ERBB3, STC1, BACC1, LIN28A, COQ8B, TMEM233, TRPV2, CYP3A7, GPC1, PLXDC1, HMGA2, VAT1L, LAMA5, FLOT2, RUMY2, OSBPL3, FBXO2, FOXO4, EGR1, RPL17-C18orf32, FAM228B, ABTB1, RHOF, H3C6, LRG1, KCNH3, BMP4, PMAIP1, SIX5, ULBP2, TBC1D4, HS3ST1, DISP1, NACAD, TMEM38B, PODNL1, RGS9BP, NPHS1, RORC, SMOX, ABLIM2, MGLL, TOMM34, CD34, GDPD3, KCNK15, TMEM41A, H4C15, KPNA4, ANKRD44, GARRE1, NR4A3, TFPI, DTX4, SERTM1, TMEM33, C21orf58, KMT5C, JCAD, SYNPO2L, NEDD4, CD70, MYO1D, ITIH5, GRAMD1B, RET, NETO1, GON7, KCNJ4, RTL9, KLHL27, CDC42EP5, ARHGEF17, MYB, CD44, DNM1, CRYL1, ARHGAP33, STARD9, EPGN, ITGA1, NYAP1, PNO1, IL11, ANXA8L1, GSTP1, FAM43B, PSG4, AUH, LRRC25, ATP6V0A4, FBXO39, TNK1, PALD1, AIPL1, SYPL1, CAT, KCMF1, SAA1, CCIN, FZD3, CLIC6, ITGB6, GJB2, CACNA1H, RFK, SSBP3, PLEKHH1, RALGDS, LAT, SPRED3, MYO15B, DOK5, ZCCHC3, CACNA2D3, TVP23C, ASMTL, SPX, ZMAT1, MRO, SLC35F3, MYBL1, DUSP10, TNFRSF11A, SLC38A4, DIPK1B, HHEX, NEK7, GPX7, CTHRC1, GLB1L, F3, SPHK1, ST8SIA1, USP30, SLC17A7, ABTB3, PAPPA2, THBS1, HTATIP2, SNPH, IL7R, TCF7, NR2F1, ETV5, CDS1, PHEX, NRIP2, RERG, OBSCN, HSPB7, FCGBP, SSC5D, GASK1B, GRAMD2B, CXCL8, TMPRSS3, MYH10, APOL4, CMKLR2, MAP4, SOWAHD, DUSP6, HMGCL, FOXD4L1, NEURL1, CLIP3, TTC31, RIMS1, CYP27B1, TMEM240, INPP5J, GPAT3, RAB27B, RIPK3, GXYLT2, ALKBH7, ATP12A, CRHBP, FAM20A, CLDN1, EHD3, SULT1A2, TAS2R19, INPP1, FBXL22, CADM3, TSNARE1, SH3GLB2, NCBP2AS2, NISCH, OSGIN1, SAT2, MMP12, BLZF1, MAP3K6, KCND3, SLC7A11, BLOC1S1, B3GLCT, ICAM5, BTC, PRR7, LOXL3, AKR1B1, SARM1, BMERB1, SLC25A45, ABCA6, IFT43, ANKRD50, MOB3B, CTXN1, CYP3A7-CYP3A51P, SLC34A2, COL18A1, AXIN2, DIS3L2, ULBP1, ATP5MC2, SSTR2, DUS3L, TLR4, BCKDHA, CD226, SLCO1B3, NRROS, COLEC12, SAXO2, BMP2, LPAR1, SMTNL1, DUSP1, SFRP1, POPDC1, LOXL2, DNAJC6, H1-10, WNT7B, CSF3R, CERS1, GYG2, TMEM107, FXYD5, SH2D1B, YPEL1, C1QL2, KCNC3, ALKAL2, TRPV3, BBOF1, TMEM156, FGFR2, VGF, INMT, CMTM7, RGS12, RUMY1, VTN, ZNF333, HRNR, ZMAT4, NHERF4, R3HCC1, TIMP3, KIF5A, ACRBP, TRPM1, TEX15, TMIE, TNFSF10, ERBB2, H3C8, THRB, GCH1, LEPR, PPAN-P2RY11, LRIF1, RASSF5, COL15A1, PLCL1, CLGN, PTGS1, KLHDC7B, TNFAIP2, TMEM158, PEG3, FGF1, NDUFAF5, MMP9, USP6, SMPD3, AQP3, GCHFR, TMEM151A, RASGRF2, BANK1, APOC1, H2AC6, SCD5, DOCK10, WNT10A, MYBL2, TNFRSF11B, ZC3H11D, CHRM2, TMEM217, GABBR2, KHDRBS3, APBA1, TGFBR3, AQP1, ADAMTS4, SYTL3, PAQR5, EGLN1, SHISA3, HSD17B6, CD38, OSTF1, SLC39A8, KLK10, IL1RN, RAB11FIP1, MBTD1, DNMT3B, CLEC18B, STEAP1B, TMEM26, SLC45A3, GRIP2, SACK1E, SEC14L6, HRH1, GRIA1, HSD3B1, SPRY1, H3C14, MXD4, ADM, SERPINA1, MTRFR, CACNA1G, PHLDA1, PLVAP, INSYN2B, ALPP, C14orf93, SRM, PIK3R6, SERPINB3, EPHA2, SBK1, EFNB3, FARP2, RPS15A, PPARG, ARHGEF9, FZD7, BCAR3, ACTC1, SCN9A, BMAL1, GALNT9, CORO2B, EBI3, CEBPD, POLB, CHST1, AKR1C3, ADPRH, GEM, MKNK2, FLT1, MME, IFI27L2, SPOCK1, RPL13, KNDC1, BFSP1, AK6, MORN3, SPOCK2, PLAUR, NAV3, KCNIP1, EPHA4, DUSP19, KAT6B, BET1, NTM, HSD17B4, COL1A1, KIF15, CCDC159, SMO, H3C15, PIK3R1, FOSB, LRCH2, RGMB, SOX8, CD59, FZD8, SLITRK4, DOCK1, YAE1, RNF32, PPME1, NUCB2, GALNT8, DNALI1, RFC1, KCTD11, SIGLEC15, RND3, MYOF, CHPT1, VAMP2, P2RY6, FLG2, CUZD1, HELB, IL31RA, SLCO4A1, PPDPF, NOXA1, NPC1, DAAM2, KIF17, NPY1R, GZMM, BLTP3A, AOX1, GGACT, CD99L2, DIRAS3, CDH1, CRIP3, PRSS8, SLC40A1, AIF1L, CNEP1R1, RHOJ, MGAT5B, NEIL1, SNX32, RFPL4B, EVA1A, POLR1E, RGS22, ACSS1, RBM3, ECE2, BRINP2, TAF13, CYP17A1, MOSPD3, DNAL4, CUX1, TRPM3, TSPAN18, ASS1, RAB42, LMO2, PSG5, ZNF76, KBTBD4, TNFSF9, RBP7, ST6GAL1, TCEAL2, CDKN1C, CELF2, ARPIN, ACSL5, LRP12, TTC28, ROBO4, PTN, FBXW9, MRPS6, TMEM255B, DUSP4, HNRNPA1, TCAF1, YIPF5, P3H1, EEF1G, EXTL3, AMIGO1, DACT1, C1QTNF9B, TMEM37, LYAR, OLFML1, ANO8, XDH, SFR1, RAB33A, CHIC1, IER5L, H2AC20, LARP6, AQP5, GFRA3, HSPH1, CCL7, BTG2, MYPN, CCDC85B, MMP23B, RHOB, GPR160, SH3BP5, TUBA1A, MAOA, CYSLTR2, BMF, ASPHD1, FBN2, CLK2, ITGA6, CEP15, DACT2, DNER, CDKN1A, COL3A1, ATP11C, ADAMTSL3, NPTX2, FANCA, STON1, SPARC, RHOBTB1, VIP, PDGFD, FGF5, MAP1B, ITGAE, ANXA8, PGF, TESC, CCDC169, ANKRD65, TPBGL, ALDH3B1, TRNP1, C12orf56, HES7, PIK3AP1, BROX, ARHGEF10L, BSCL2, CRACDL, ADAM19, TMIGD3, TMEM98, MSMO1, ELAPOR2, ISY1-RAB43, DSC3, IL4R, MICA, UGT1A7, FGFR1OP2, PLAT, CHAC2, IL17D, THEM4, AVPI1, PTCHD4, CCNYL1, L3MBTL1, LRRC75A, E2F2, IL36RN, MMP16, PCYOX1L, ALDH5A1, C6orf132, ARNT, WDR90, PRAG1, EPHB6, APLP1, PPP2R2B, PCSK5, LSM14B, IFFO2, TNNT2, MAPK15, KCNA6, PATJ, KIAA1614, ELF3, ADGRA2, PLAU, CRABP2, UCN2, CRTAC1, ANGPT2, TRIM69, PWWP3B, AK9, MMP1, VWA1, PIK3IP1, DDIT4L, PVRIG, KCNK1, LIFR, KCNA4, CYBRD1, PPM1E, PTPRQ, PTGDS, MCOLN2, C4A, CCDC149, TMEM154, FLVCR2, CTNNBIP1, SOX7, MAFB, UTP15, ANK1, ALDH7A1, DIAPH3, COLQ, GPC6, CSDC2, AMIGO3, SCN3B, LYPD3, LETM2, DRAM1, PPFIA4, ALK, IL12RB1, PLEKHA3, CCL26, ZFP57, ULK1, CCDC24, NME3, CLDN23, LBH, KCNJ2, PSG9, NRBP2, RANBP10, ZNF599, CDCP1, JMJD7-PLA2G4B, MVB12B, LIN7A, CD33, CLEC2B, GAREM1, LYSMD2, PPL, CROCC, PBX3, PGAM4, FRMD5, CHD5, ARHGAP31, SLC16A2, SLC16A12, SPN, PCDH1, KCNG1, TMEM52B, DOCK11, NKAPL, CNNM1, IFT122, MYO1C, DENND6B, IGDCC4, SEMA6D, DEPDC4, ZNF112, CDYL2, FAM47E, NLRP11, MICU3, ALDH1A3, CCDC8, BOLA3, ADORA2B, ASPG, PEX11G, H2BC11, CDKL3, LRRC61, SNX16, LMNB2, RGS7, RAB11FIP3, PSD4, EZH1, CLIC5, DGKG, SHC4, KCNAB2, ZCCHC24, TNFRSF10D, ZBTB38, CLDN14, IGFBP7, FNDC4, CD58, CPA3, TIMP4, FBLN7, F2RL1, USP20, BTK, ABCA4, TRIML2, SLC18A3, LAMA2, MMP10, CIDEA, ANPEP, ADGRL4, CAV1, MMP17, FAM228A, SIGLEC10, PTS, DNPH1, TIE1, PRKCZ, NRG1, LAG3, NRIP3, PALM, CCDC3, NEFM, GGT7, ZNF497, TDRD10, MYO18A, PCDH17, RTKN, CA11, GPR4, PARP11, MICB, SHOC1, SP5, CTDSP1, ST14, WDR86, PAQR9, GPR35, PMF1-BGLAP, EEF2, RAB17, ICAM2, DGKI, CCDC61, HSPA12B, WNK3, FAM171A2, FGF7, IFRD1, IQGAP2, SLC38A3, AOC2, ATP1B3, CTSS, CCDC120, PYURF, PROM2, NDRG1, BCL7A, TMEM236, ITGB8, CFAP119, SPATA18, CPM, PEAR1, MEX3A, KIAA0408, CDON, TLCD2, SLC22A2, KCTD12, TSTD1, HOMER1, ARG2, SHTN1, SYT10, CACNG7, FAM229A, ABHD14A-ACY1, CCDC57, ALDH1A2, APOM, BMP7, CFI, CREM, PHACTR1, USP18, KCNK3, MDFIC, GTF2H4, CYGB, MAL2, AGAP1, CAMK2A, KITLG, MEST, GSDMD, CFAP20DC, KBTBD11, CCDC80, HP, RALGPS1, PRG4, KCNK2, TAF7L, KCNC4, TENM2, STRIP2, PI3, FAM163A, KIRREL2, TAPT1, DPYSL5, DMBT1, ANKRD45, EMILIN3, ABRACL, UNC45B, PDCD1LG2, SYT17, SLIT2, COL17A1, SAMD3, ADGRG1, TNFSF13B, CCER2, H4C14, NAB2, NIBAN3, GRIN1, SERPINB4, ADAM32, EGFL6, EAPP, H2BC15, KCNQ3, BICDL1, ZNF23, SPRYD7, INHBB, ARMC9, EFNB1, PCBP4, ZNRF3, UPK3B, PRKAG2, ERAP2, NPTXR, KRT71, MAOB, IFT172, PHLDA2, SLAMF7, DLGAP3, MSANTD3, PDGFB, NSG1, HOXB8, LY96, BCL2L2-PABPN1, ENTREP1, PTGFR, ADGRG4, C1QL1, TSPAN5, GSTZ1, SLC4A8, IGF2, COL4A2, IL3RA, MAJIN, WTIP, TYMP, KREMEN1, SCAPER, ZMYND10, MYCN, SULT1A1, ADAP1, TMCO6, RPL11, PLP2, TMTC1, NSMCE1, NT5E, RPL3, ASPN, NPNT, SLC4A11, FHL2, KIAA0513, TNFRSF8, STX1B, ETS1, FBXO25, SLC43A2, FLI1, SEMA7A, GCNA, KRTAP2-3, SNCG, PROX1, ARL14, RAB11FIP4, FBXO47, ARL14EPL, FMOD, AGTR1, STARD13, ZNF627, TNC, TMEM87B, IMPA1, ODF2, PRSS3, MMEL1, IGFBP4, ASAP3, UNC119, RRAD, PRRG4, TGIF1, IL4I1, TLL1, PID1, ZNF219, MITF, PYROXD2, TMEM47, TEAD3, EFR3B, IGFBP5, EMID1, TACSTD2, ITGA11, SERP2, KLHL26, INKA1, MACROD1, LUM, PXN, CD274, SEMA4G
